Gene lists read by software from the paper's tables and supplementary files (Rummagene). Names were converted to human gene symbols, whatever the organism studied; row order is not kept.

Genes (2007): A1BG, AAK1, AASDHPPT, ABAT, ABHD14A, ABHD8, ABI2, ABR, ACAA2, ACBD6, ACHE, ACO2, ACOT7, ACSL3, ACTB, ACTL6A, ACTL6B, ACTR10, ACTR1A, ACTR3, ACTR3B, ACYP1, ACYP2, ADGRG1, ADGRL1, ADH5, ADI1, ADIPOR1, ADISSP, ADSL, AFF4, AGPAT1, AGTRAP, AHCY, AHI1, AIF1L, AIP, AK1, AK2, AK3, AKAP12, AKAP9, AKIP1, AKR7A2, ALAS1, ALDH2, ALDH7A1, ALDOA, ALG5, ALPL, AMN1, ANAPC13, ANK2, ANK3, ANKRD12, ANKRD13D, ANKRD36, ANKRD36C, ANKRD39, ANKRD46, ANKS1B, ANP32B, ANP32E, ANTKMT, ANXA5, AP1S1, AP1S2, AP2A2, AP2B1, AP2M1, AP3S1, APBB1, APC, APC2, APEX1, APLP1, APLP2, APP, APPL1, APRT, ARC, ARF1, ARF3, ARF4, ARF5, ARFGAP3, ARG2, ARHGAP33, ARHGAP35, ARHGDIG, ARHGEF12, ARHGEF7, ARHGEF9, ARID4A, ARID4B, ARK2C, ARL2, ARL2BP, ARL4A, ARL4C, ARL6IP1, ARL6IP5, ARL8A, ARMCX1, ARMCX3, ARPC2, ARPC3, ARPC5, ARPP19, ASAH1, ASB8, ASF1B, ASGR1, ASH1L, ASNS, ASPHD1, ATAD1, ATAT1, ATCAY, ATF6B, ATG101, ATIC, ATL1, ATOX1, ATP13A2, ATP1A3, ATP1B1, ATP1B2, ATP2A2, ATP2B1, ATP5F1B, ATP5F1C, ATP5F1D, ATP5F1E, ATP5IF1, ATP5MC1, ATP5MC2, ATP5ME, ATP5MF, ATP5MJ, ATP5MK, ATP5PD, ATP5PF, ATP6AP1, ATP6AP2, ATP6V0A1, ATP6V0B, ATP6V0D1, ATP6V0E1, ATP6V0E2, ATP6V1A, ATP6V1B2, ATP6V1C1, ATP6V1D, ATP6V1E1, ATP6V1F, ATP6V1G1, ATP6V1G2, ATP6V1H, ATP8A2, ATP9A, ATRX, ATXN10, ATXN7L3B, AURKA, AURKB, AZI2, AZIN1, B2M, B3GAT3, B4GALNT1, BAD, BAIAP2, BANF1, BASP1, BAZ1A, BBIP1, BBLN, BCAP31, BCAS2, BCAT1, BCL11A, BCL11B, BCL2L12, BDP1, BEX1, BEX2, BEX3, BEX4, BEX5, BIRC5, BLCAP, BLOC1S1, BLOC1S2, BLOC1S6, BLTP1, BMERB1, BNIP3L, BOC, BOD1, BORCS7, BORCS8, BRMS1, BRSK1, BRWD1, BSDC1, BSG, BTBD10, BTF3, BTF3L4, BTG1, BUD31, C12orf57, C12orf75, C12orf76, C1D, C1QBP, C1orf122, C1orf216, C1orf52, C2orf69, C2orf80, C5orf24, C6orf136, CA11, CA14, CACNB3, CACNG8, CADM1, CADM4, CADPS, CALD1, CALM1, CALM2, CALM3, CALU, CALY, CAMK1, CAMK2B, CAMK2D, CAMK2G, CAMK2N1, CAMKV, CAMLG, CAMSAP2, CAMTA1, CANX, CAPZA2, CARHSP1, CARS1, CBS, CBX6, CC2D1A, CCDC106, CCDC107, CCDC112, CCDC136, CCDC184, CCDC28B, CCDC85B, CCDC88A, CCDC90B, CCN1, CCN2, CCNA2, CCNB1, CCNB1IP1, CCNB2, CCND1, CCND2, CCNG1, CCNH, CCNI, CCSER2, CCT3, CD200, CD59, CD63, CD9, CD99, CDC20, CDC42, CDC42EP3, CDCA4, CDCA7L, CDCA8, CDH2, CDIPT, CDK1, CDK16, CDK4, CDK5, CDK5R1, CDK6, CDKN2D, CDKN3, CDS2, CELF2, CELF3, CELF4, CELF5, CEND1, CENPE, CENPF, CENPH, CENPK, CENPM, CENPN, CENPU, CENPV, CENPW, CEP15, CEP170, CEP19, CFAP20, CFAP36, CFDP1, CHAF1A, CHCHD10, CHCHD2, CHCHD3, CHCHD6, CHD3, CHD5, CHD7, CHD9, CHGA, CHGB, CHLSN, CHMP2A, CHMP2B, CHMP5, CHN2, CHPF, CHRAC1, CHRNB1, CHST1, CIAO2A, CIAO2B, CIRBP, CIRSR, CISD1, CISD2, CITED2, CKS1B, CKS2, CLASP2, CLCN3, CLCN4, CLIC1, CLIP1, CLIP3, CLK1, CLNS1A, CLPP, CLPTM1, CLSPN, CLSTN3, CLTA, CLTB, CLTC, CMAS, CMIP, CMSS1, CMTM3, CMTM6, CMTM7, CNBP, CNIH4, CNN2, CNN3, CNOT4, CNRIP1, CNTN1, CNTNAP2, COA3, COA4, COA8, COL2A1, COMMD3, COMMD7, COMMD9, COMTD1, COPE, COPS6, COPS7A, COPS8, COPS9, COQ10B, COQ7, CORO1A, COTL1, COX17, COX20, COX5B, COX6A1, COX6B1, COX6C, COX7A2, COX7A2L, COX7B, COX7C, COX8A, COXFA4, CPE, CPEB4, CPLX1, CPLX2, CPNE1, CPT1C, CRABP1, CRABP2, CRB2, CREB3, CRIP2, CRMP1, CSNK1E, CSRNP3, CSRP2, CST3, CSTB, CTDNEP1, CTNNA1, CTNNA2, CTNNAL1, CTNND2, CTSA, CTSB, CTSC, CUEDC2, CUTA, CWC15, CXADR, CYB5D2, CYC1, CYCS, CYFIP2, CYP46A1, CYRIB, CYSTM1, CYTH2, CYYR1, DAAM1, DAP, DBI, DCAF13, DCAF7, DCBLD2, DCK, DCLK1, DCTD, DCTN1, DCTN3, DCTN6, DCTPP1, DCX, DDIT3, DDIT4, DDRGK1, DDT, DDX24, DEAF1, DECR1, DEF8, DEK, DGCR6, DGKD, DHFR, DHPS, DHRS13, DHX36, DICER1, DIRAS1, DIRAS3, DKC1, DKK3, DLG4, DLGAP4, DLL3, DLX1, DLX2, DLX5, DLX6, DMAC2, DMTN, DNAJA1, DNAJB11, DNAJB6, DNAJB9, DNAJC1, DNAJC12, DNAJC5, DNER, DNM1, DNM3, DPF1, DPP6, DPPA4, DPYSL2, DPYSL3, DPYSL5, DRAP1, DST, DSTN, DTD1, DTX3, DTYMK, DUSP18, DUSP26, DUSP4, DUSP8, DYNC1H1, DYNC1I1, DYNC1I2, DYNC1LI2, DYNLL1, DYNLL2, DYNLRB1, DYNLT1, DYNLT2B, E2F4, EBAG9, EBP, EBPL, ECH1, ECHS1, ECI2, ECM1, EEF1A1, EEF1B2, EEF1D, EEF2, EFNA3, EFNA4, EFNB1, EGR1, EI24, EID1, EID2B, EIF1, EIF1AY, EIF1B, EIF2S3, EIF3A, EIF3D, EIF3E, EIF3F, EIF3G, EIF3H, EIF3L, EIF3M, EIF4A1, EIF4A2, EIF4A3, EIF4E, EIF4EBP1, EIF4G2, ELAVL1, ELAVL2, ELAVL3, ELAVL4, ELMO1, ELOB, ELOC, ELOVL4, EMC10, EMC3, EMC7, ENC1, ENHO, ENO1, ENO2, ENOPH1, ENSA, ENTPD6, ENY2, EPB41L1, EPC1, EPCAM, EPHA4, EPHX1, EPM2AIP1, EPN1, ERC1, ERG28, ERGIC3, ERLEC1, ERP29, ETFB, EVL, EXOC7, EXOG, EXOSC3, EZH2, EZR, FABP3, FABP5, FABP7, FADS2, FAIM2, FAM110B, FAM131A, FAM171B, FAM174A, FAM177A1, FAM181A, FAM204A, FAM219A, FAM229B, FAM241B, FAM3C, FAT3, FBL, FBLIM1, FBLN1, FBXL15, FBXL2, FBXO21, FBXO3, FBXO44, FBXO9, FBXW7, FEN1, FEZ1, FGD4, FGF14, FGF19, FGF9, FGFBP3, FGFR1, FIBP, FIS1, FKBP10, FKBP1B, FKBP2, FKBP4, FKBP8, FLNA, FLOT1, FNBP1L, FNDC4, FNIP2, FOS, FOXG1, FOXM1, FRRS1L, FRZB, FSD1, FST, FSTL1, FTH1, FTL, FUCA1, FUCA2, FUNDC2, FXYD5, FXYD6, FXYD7, FYRD1, FYTTD1, FZD2, FZD7, G3BP1, G3BP2, GABARAPL1, GABARAPL2, GABBR1, GABBR2, GABRA2, GABRA5, GABRB1, GABRB3, GABRG2, GAD1, GAD2, GADD45A, GADD45G, GALNT11, GAMT, GAP43, GAPDH, GAS7, GCSH, GDAP1, GDAP1L1, GDI1, GDI2, GET1, GFOD2, GGNBP2, GHITM, GINS2, GINS4, GJA1, GLI3, GLOD4, GLUL, GMNN, GNAI1, GNAL, GNAO1, GNAQ, GNAS, GNAZ, GNB1, GNB2, GNB5, GNG2, GNG3, GNG4, GNG5, GNL1, GNPDA1, GOLGA7, GOT1, GPAA1, GPATCH4, GPC2, GPI, GPM6A, GPM6B, GPR137, GPR162, GPR85, GPX1, GPX4, GRB2, GRIA1, GRIA2, GRIN2B, GRK4, GSK3B, GSTA4, GSTM3, GSTO1, GSTP1, GTF2H5, GTF3C6, GUK1, GYG1, GYPC, H1-0, H2AJ, H2AX, H2AZ1, H2AZ2, H2BC12, H2BC21, H3-3A, H3-3B, HAGH, HAX1, HCFC1R1, HDAC1, HDAC5, HDGF, HDGFL3, HELLS, HERC1, HERPUD1, HEXIM2, HILPDA, HK1, HLA-A, HLA-C, HMG20B, HMGA1, HMGA2, HMGB1, HMGB2, HMGCR, HMGCS1, HMGN1, HMGN2, HMGN3, HMOX2, HNRNPA0, HNRNPA1, HNRNPA1L2, HNRNPA2B1, HNRNPA3, HNRNPAB, HNRNPC, HNRNPD, HNRNPF, HNRNPH1, HNRNPH2, HNRNPK, HNRNPM, HNRNPU, HOMER3, HOOK2, HOXA2, HOXB1, HOXB2, HPCA, HPCAL4, HPRT1, HRAS, HS3ST3B1, HS6ST2, HSD11B1L, HSD17B10, HSDL1, HSP90AA1, HSPA1A, HSPA8, HSPB1, HSPBP1, HSPD1, HSPE1, HTRA2, HYCC2, IAH1, ICA1, ID2, ID3, IDH3A, IDH3B, IDH3G, IDI1, IDS, IER2, IER3IP1, IFI27L1, IFI27L2, IFITM3, IFRD2, IFT43, IGBP1, IGDCC3, IGF2BP1, IGFBP2, IGLON5, ILF2, IMPA2, IMPDH2, INA, INAFM1, INPP1, INSIG1, IP6K2, IPO5, IRF2BPL, IRGQ, IRX2, IRX3, ISCU, ISLR2, ISOC2, ITFG1, ITGB1BP1, ITGB3BP, ITM2B, JAG1, JAKMIP1, JAKMIP2, JPH4, JPT1, JTB, JUN, JUNB, JUND, KBTBD6, KBTBD7, KCNMA1, KCNQ2, KCTD13, KGD4, KIAA0232, KIAA0930, KIAA1191, KIDINS220, KIF1A, KIF1B, KIF21A, KIF22, KIF2A, KIF3A, KIF3B, KIF3C, KIF5A, KIF5B, KIF5C, KIFAP3, KIFC2, KLC1, KLF6, KLHDC2, KLHL23, KMT2E, KMT5B, KPNA2, KPNB1, KRAS, KRT10, KXD1, L1CAM, LAGE3, LAMTOR3, LAMTOR5, LAPTM4A, LBH, LCMT1, LCOR, LDHB, LDOC1, LIN28A, LIN7B, LIN7C, LINGO1, LITAF, LMBR1L, LMBRD1, LMNB1, LMO4, LONRF2, LPIN1, LRATD1, LRIG1, LRP1, LRRC17, LRRC4B, LRRN1, LRRN3, LRTM1, LSAMP, LSM2, LSM4, LSM5, LSM7, LTA4H, LUC7L3, LY6H, LYAR, LYPD1, LYRM2, LYRM4, LYRM9, MACO1, MAD2L1, MAGED1, MAGED2, MAGEF1, MAGEH1, MAGOH, MAP1A, MAP1B, MAP1LC3A, MAP1LC3B, MAP2, MAP2K5, MAP3K13, MAP4, MAP6, MAP9, MAPK3, MAPK6, MAPK8, MAPK8IP1, MAPKAPK3, MAPRE2, MAPRE3, MAPT, MARCHF6, MAT2B, MATCAP1, MATR3, MAX, MAZ, MCM2, MCM3, MCM5, MCM6, MCM7, MCOLN1, MCRIP2, MCRS1, MCTS1, MDFI, MDH1, MDH2, MDK, MEAF6, MED10, MED19, MED28, MED29, MEF2C, MEIS1, MEIS2, MEST, METTL26, MFAP2, MFF, MFGE8, MGST1, MGST3, MICOS13, MICU3, MIEN1, MINDY2, MIS18A, MKI67, MKRN1, MLF2, MLLT11, MLLT3, MND1, MOAP1, MOB4, MOCS2, MORF4L1, MORF4L2, MPC1, MPC2, MPHOSPH8, MPPED2, MPST, MRAS, MRFAP1, MRFAP1L1, MRNIP, MRPL11, MRPL12, MRPL14, MRPL21, MRPL3, MRPL33, MRPL34, MRPL40, MRPL41, MRPL42, MRPL44, MRPL51, MRPS27, MSMO1, MSN, MSRB1, MT-ATP6, MT-CO1, MT-ND2, MT-ND4, MT-ND4L, MT-ND5, MT1X, MT3, MTDH, MTFR1L, MTMR9, MTPN, MTSS1, MTX2, MVB12B, MVD, MYBL2, MYCBP2, MYH10, MYL12A, MYL12B, MYL6, MYL6B, MYO10, MYO5A, MYT1L, MZT2A, MZT2B, N4BP2L2, NAA20, NAA38, NACA, NACAD, NAGK, NAP1L1, NAP1L3, NAP1L5, NAPA, NAPB, NAPG, NARS1, NASP, NAV1, NBEA, NBEAL1, NCAM1, NCAN, NCDN, NCOR1, NCS1, NDFIP1, NDN, NDRG2, NDRG4, NDUFA1, NDUFA11, NDUFA12, NDUFA13, NDUFA3, NDUFA5, NDUFA8, NDUFAF3, NDUFB1, NDUFB10, NDUFB11, NDUFB2, NDUFB3, NDUFB4, NDUFB5, NDUFB6, NDUFB7, NDUFB8, NDUFB9, NDUFC1, NDUFC2, NDUFS2, NDUFS3, NDUFS4, NDUFS7, NDUFS8, NDUFV1, NDUFV2, NDUFV3, NECAP1, NEDD4L, NEDD8, NEFM, NES, NEU1, NEXMIF, NFASC, NFU1, NHERF1, NHLRC3, NICOL1, NIFK, NKIRAS1, NLRP1, NME4, NMNAT2, NNAT, NOB1, NOL4, NOL4L, NONO, NOP53, NOVA1, NOVA2, NPAS4, NPC2, NPDC1, NPM1, NPPC, NQO2, NR2F1, NR2F6, NR6A1, NREP, NRGN, NRP2, NRSN2, NRXN1, NRXN2, NRXN3, NSD3, NSF, NSFL1C, NSG1, NSG2, NT5C, NT5C3B, NTM, NTPCR, NTS, NUCB2, NUCLEOLIN, NUDCD2, NUDT14, NUDT15, NUDT3, NUDT5, NUP62, NUSAP1, NUTF2, OAT, OAZ1, OCIAD1, OCIAD2, ODC1, ODF2L, OGA, OLFM1, OLFM2, OPTN, ORAI2, ORC6, OS9, OSBPL8, OSTC, OXCT1, P4HTM, PABPC1, PAFAH1B1, PAFAH1B3, PAICS, PAK3, PAK5, PALM, PAPSS1, PAQR4, PARD6A, PARP1, PARP6, PAX3, PAX6, PAXX, PBX3, PCBP2, PCDH11X, PCDH7, PCDH8, PCLAF, PCLO, PCMT1, PCNA, PCSK1N, PDE4DIP, PDE6D, PDHA1, PDHX, PDIA6, PDK2, PDLIM7, PDPK1, PDPN, PDXK, PDZD11, PDZD4, PEBP1, PEG10, PET100, PEX39, PFDN2, PFKP, PFN1, PGAP1, PGAP4, PGD, PGM2L1, PGRMC1, PHAX, PHB1, PHB2, PHF5A, PHGDH, PHLDA1, PHLDA3, PHTF1, PHYHIPL, PIANP, PIGH, PIK3R1, PIMREG, PIP4K2B, PIP4P1, PIP4P2, PITHD1, PJA1, PJA2, PKIA, PKIG, PKM, PLA2G12A, PLCXD3, PLD3, PLEKHA1, PLEKHA3, PLEKHB2, PLIN2, PLIN3, PLK1, PLK2, PLPPR1, PMF1, PMM1, PNCK, PNKD, PNMA1, PNMA2, PNMA8A, PNPLA8, PODXL2, POLDIP2, POLE4, POLR2C, POLR2I, POLR2J3, POLR2K, POLR3GL, POMGNT2, PON2, POU2F2, POU3F2, PPDPF, PPFIA2, PPIA, PPIH, PPIL1, PPM1B, PPM1K, PPP1CA, PPP1CC, PPP1R11, PPP1R12A, PPP1R14C, PPP1R15A, PPP1R17, PPP1R1A, PPP1R2, PPP1R7, PPP1R9A, PPP2CB, PPP2R1A, PPP2R2B, PPP2R2C, PPP2R5B, PPP3CA, PPP3CB, PRADC1, PRAF2, PRDX1, PRDX4, PRDX5, PRDX6, PREPL, PRKACB, PRKAR1A, PRKAR1B, PRKAR2A, PRKAR2B, PRKCB, PRKCZ, PRKDC, PRMT2, PRNP, PRPSAP2, PRR13, PRR4, PRR7, PRRT2, PRSS23, PRTG, PSAP, PSAT1, PSD, PSD3, PSMA4, PSMB1, PSMD8, PSME3IP1, PSRC1, PTBP1, PTDSS1, PTGES2, PTGR1, PTN, PTPN5, PTPRA, PTPRN, PTPRO, PTPRS, PTRHD1, PTS, PTTG1, PXDN, QPRT, R3HCC1, R3HDM1, RAB11B, RAB13, RAB14, RAB18, RAB1A, RAB2A, RAB33A, RAB34, RAB3A, RAB3B, RAB3C, RAB4B, RAB6A, RAB6B, RAB7A, RABAC1, RABEP1, RABL6, RAC3, RACK1, RAD23A, RAI14, RALYL, RAMAC, RAN, RANBP1, RAP1GAP, RAP1GDS1, RASGRF1, RASL11B, RBFOX1, RBFOX2, RBM3, RBM8A, RBMX, RBPMS, RCAN2, RCC1, RCC2, RCHY1, RCN1, RDH11, REC8, REEP1, REEP2, REEP5, RELL2, REPIN1, REST, RETREG2, REV3L, REX1BD, RFC2, RFC4, RFK, RFX4, RGMA, RGS17, RGS2, RGS20, RHBDD2, RHEB, RHNO1, RHOA, RHOB, RHOC, RHOT1, RIC3, RING1, RIPOR2, RNASEH2A, RNF10, RNF11, RNF115, RNF130, RNF146, RNF167, RNF170, RNF24, RNF5, RNF7, RNMT, RNPS1, ROBO2, ROGDI, RPA1, RPA2, RPA3, RPAIN, RPL10, RPL10A, RPL11, RPL12, RPL13, RPL13A, RPL14, RPL15, RPL17, RPL18, RPL18A, RPL19, RPL21, RPL22, RPL22L1, RPL23, RPL23A, RPL24, RPL26, RPL27, RPL27A, RPL28, RPL29, RPL3, RPL30, RPL31, RPL32, RPL34, RPL35, RPL35A, RPL36, RPL36A, RPL37, RPL37A, RPL39, RPL39L, RPL4, RPL41, RPL5, RPL6, RPL7, RPL7A, RPL8, RPL9, RPLP0, RPLP1, RPLP2, RPN1, RPP25, RPS10, RPS11, RPS12, RPS13, RPS14, RPS15, RPS15A, RPS16, RPS18, RPS19, RPS2, RPS20, RPS21, RPS23, RPS24, RPS25, RPS27, RPS27A, RPS27L, RPS28, RPS29, RPS3, RPS3A, RPS4X, RPS4Y1, RPS5, RPS6, RPS6KL1, RPS7, RPS8, RPS9, RPSA, RPSA2, RRAGA, RRAGC, RRM2, RRS1, RSF1, RSL1D1, RSRC2, RSRP1, RTCA, RTCB, RTF1, RTL8A, RTL8C, RTN1, RTN2, RTN3, RTN4, RTRAF, RUFY2, RUFY3, RUNDC3A, RUNDC3B, RUNX1T1, RUVBL1, S100A10, S100A13, SAE1, SALL4, SAMD14, SARAF, SAT2, SBDS, SBK1, SBNO1, SC5D, SCAMP1, SCAMP5, SCAND1, SCAPER, SCARB2, SCCPDH, SCFD1, SCG2, SCG3, SCG5, SCN2A, SCN3B, SCOC, SCP2, SCRN1, SDC2, SDC3, SDHA, SDHAF3, SDHB, SEC11A, SEC11C, SEC61A2, SEC61G, SEC62, SECISBP2L, SELENOK, SELENOM, SELENOS, SELENOT, SELENOW, SEMA6D, SEPHS2, SEPTIN3, SEPTIN6, SEPTIN7, SEPTIN9, SERBP1, SERF2, SERINC1, SERINC3, SERP1, SERP2, SERPINE2, SERPING1, SERPINH1, SERPINI1, SESTD1, SET, SEZ6L2, SFPQ, SFRP1, SFRP2, SFXN3, SGO1, SH3BGRL, SH3BP5, SH3GL2, SH3KBP1, SHISA4, SHISA5, SHKBP1, SHMT2, SHTN1, SIAH1, SINHCAF, SIRT2, SIVA1, SIX3, SKP1, SLC12A5, SLC16A1, SLC1A5, SLC22A17, SLC25A11, SLC25A14, SLC25A26, SLC25A3, SLC25A4, SLC25A6, SLC2A1, SLC32A1, SLC35E2B, SLC38A1, SLC39A1, SLC39A3, SLC39A6, SLC3A2, SLC6A17, SLC8A1, SMAP1, SMAP2, SMARCA2, SMARCC1, SMARCC2, SMARCD3, SMC4, SMDT1, SMIM11, SMIM14, SMIM18, SMIM29, SMIM8, SMOC1, SMS, SNAP25, SNAP91, SNCA, SNCB, SNN, SNRNP27, SNRNP40, SNRPA, SNRPA1, SNRPB, SNRPC, SNRPD1, SNRPD2, SNRPD3, SNRPE, SNRPF, SNRPG, SNX10, SNX27, SNX3, SNX4, SOD1, SORBS2, SOX11, SOX2, SOX3, SOX4, SPARC, SPCS1, SPCS2, SPIN1, SPINT2, SPNS1, SPOCK2, SPRYD7, SPSB4, SPTAN1, SPTBN1, SQLE, SQSTM1, SRD5A1, SRI, SRPK2, SRRM4, SRSF1, SRSF2, SRSF3, SRSF7, SRSF9, SSB, SSBP1, SSBP2, SSR3, SSR4, SSRP1, SST, ST13, ST3GAL5, ST6GAL2, ST6GALNAC6, STARD3NL, STAU2, STMN1, STMN2, STMN3, STMN4, STOML2, STRBP, STUB1, STX12, STX7, STXBP1, SUCLA2, SUCLG1, SULT4A1, SV2A, SVBP, SYN1, SYNGR3, SYP, SYPL1, SYT1, SYT10, SYT11, SYT13, SYT5, SZRD1, TAF9, TAGLN3, TANC2, TAOK1, TAOK3, TAX1BP1, TBCB, TBCC, TCAF1, TCEA2, TCEAL1, TCEAL2, TCEAL3, TCEAL4, TCEAL5, TCEAL7, TCEAL9, TCF25, TCF3, TCF4, TCF7L2, TEAD2, TERF2IP, TEX264, TFDP2, TGIF1, TGIF2, TH, THOC6, THRA, THY1, TIMCC, TIMM13, TIMM17B, TIMP1, TIMP2, TJP1, TKT, TLCD3B, TLE1, TLE4, TLE5, TM2D1, TM2D3, TM7SF2, TMA16, TMED2, TMEFF2, TMEM123, TMEM132A, TMEM147, TMEM14A, TMEM14C, TMEM151B, TMEM160, TMEM178B, TMEM205, TMEM208, TMEM25, TMEM35A, TMEM50B, TMEM59, TMEM59L, TMEM63B, TMEM70, TMEM97, TMEM98, TMEM9B, TMOD2, TMSB10, TMSB15A, TMSB15B, TMSB4X, TMX1, TMX4, TNIK, TNRC6B, TNRC6C, TOLLIP, TOMM40, TOMM7, TOP2A, TPD52L1, TPI1, TPM2, TPM4, TPRKB, TPT1, TPX2, TRAPPC1, TRAPPC2L, TRAPPC3, TRAPPC4, TRAPPC6A, TRIAP1, TRIB2, TRIM2, TRIM28, TRIP6, TRMT112, TSC22D1, TSC22D3, TSG101, TSLIG3C, TSPAN13, TSPAN5, TSPAN6, TSPAN7, TSPYL1, TSPYL4, TTC3, TTC5, TTC9B, TTLL7, TTYH1, TUBA1A, TUBA1B, TUBA1C, TUBB2A, TUBB2B, TUBB4A, TUSC2, TUSC3, TXNDC12, TXNDC17, TXNL1, TYMS, TYW3, U2AF1, U2SURP, UBA52, UBB, UBC, UBE2A, UBE2B, UBE2C, UBE2D2, UBE2I, UBE2V2, UBL3, UBL4A, UBQLN2, UBXN4, UCHL1, UCP2, UFM1, UGCG, UNG, UPP1, UQCC6, UQCR10, UQCR11, UQCRC2, UQCRFS1, UQCRQ, UROS, USP11, USP22, USP44, UXT, VAMP2, VAPA, VAT1L, VBP1, VCAN, VDAC1, VDAC3, VEGFB, VGF, VIM, VMA22, VPS26B, VPS28, VPS29, VPS35, VPS4A, VSNL1, VSTM2L, VTI1B, WASHC3, WBP2, WDR13, WDR82, WIPF3, WSB2, WSCD1, XIAP, XKR4, XPR1, XRN2, YIPF3, YPEL3, YPEL5, YWHAB, YWHAE, YWHAG, YWHAH, YWHAQ, YWHAZ, ZBED11, ZBTB16, ZC2HC1A, ZC3H13, ZC3H6, ZCCHC12, ZCRB1, ZFAND2A, ZFAND5, ZFHX4, ZFP36L1, ZFR, ZFR2, ZIC3, ZMYND11, ZNF148, ZNF302, ZNF32, ZNF385D, ZNF397, ZNF428, ZNF467, ZNF511, ZNF580, ZNF583, ZNF677, ZNF793, ZNF804A, ZNF821, ZNHIT1, ZSCAN18, ZWINT, ZYG11B
Column: DataSheet2.XLSX-10-FGF12
Caption: Click here for additional data file

Genes (44): ACAT2, ARC, ATP5F1E, ATP5ME, BLCAP, CARHSP1, CHCHD2, COPS9, COX6A1, CRABP1, DIRAS3, EBP, ERG28, FOS, GIPC1, H4C3, JUNB, LRRC61, MAP3K13, MSMO1, NAP1L3, NDUFA1, NDUFA3, NNAT, NPAS4, NRGN, NTS, RBCK1, RPL38, RPL39, RPS26, RPS6, RTN1, S100A10, SCG5, SIX3, SLIRP, SQLE, SURF1, SYT10, TMSB15B, TOMM7, UBC, UQCRQ
Column: DataSheet2.XLSX-11-RPL13
Caption: Click here for additional data file

Genes (81): ACKR3, ACSM3, ACTA1, AGAP9, ALG10B, ARHGAP8, ATP10B, ATP12A, ATP8B3, BBS2, BID, C1orf94, C3, CDC42EP5, CEP112, CNTNAP3B, CTPS1, DBX2, DPYSL4, EFCAB13, ELAVL4, FAM107A, FLRT2, GOLGA6D, GRTP1, GSTM5, HSH2D, HTR7, IFIH1, IRF2, KCNMA1, KLK5, LHFPL6, MARS2, MATN2, MEIOB, MT-ND3, MXRA8, NANOGP8, NDFIP1, NOXA1, NT5C3B, OOEP, OTOF, OTOGL, PARP12, PI15, PIK3R1, PITRM1, PLCB1, POU6F2, PPP1R17, PRKN, RDM1, RFTN2, RUMY3, SAMD15, SLC24A3, SLC5A6, SMIM24, SUSD5, TAS2R43, TGFBI, THNSL2, TMEM132C, TMEM220, TOE1, TRIM69, TRPV4, U2AF1, VLDLR, WDR72, XDH, XRRA1, ZC3H6, ZFHX4, ZFP30, ZNF208, ZNF257, ZNF728, ZP3
Column: DataSheet2.XLSX-12-RP11-276H19
Caption: Click here for additional data file

Genes (169): ABCA5, ACKR3, ADRB2, AFP, AGPAT3, ALG10B, ALS2, ANGPTL4, ANK1, ANKRD7, ANO6, ANXA2, APOBEC3B, ATP12A, BBS2, BCAS3, C19orf84, C1orf216, C2CD4A, C3, CA12, CALCRL, CASQ1, CBLC, CDC42EP5, CDH7, CDKN1A, CEBPA, CNTNAP3B, CYP27A1, DBX2, DCHS2, DDB2, DDIT4, DDX43, DHRS2, DHTKD1, DPP7, EFCAB13, ELAVL4, EPS8L2, EYA2, FBN1, FBXL16, FBXO25, FBXO9, FLRT2, FOSL1, GADD45B, GALNT6, GARIN5A, GDF15, GDPD5, GLDN, GLT6D1, GOLGA6B, GOLGA8A, GOLGA8B, GRTP1, H1-1, H2BC3, H3C3, HMGCL, HMGXB4, HSPA5, ICA1L, IER5L, IL1RAP, KCNMA1, KIF25, LHFPL6, LINGO3, LMCD1, LOXL3, LPL, M1AP, MAGEL2, MANEAL, MATN2, MCM10, MCM5, MEIOB, MEIS3, METRN, MT-CO1, MT-ND3, MTARC1, MYH2, NANOGP8, NCOR2, NDFIP1, NDN, NECAB1, NHLH2, NOXA1, NPY1R, NT5C3B, NUDT18, ONECUT1, OOEP, OR52A1, OTOF, OTOGL, PAM, PARP12, PDCD6IP, PDGFB, PDPR, PHLDA3, PI15, PIWIL2, PLA2G2A, PLA2G4C, PLA2G6, PLCB1, POU6F2, PRKN, PRPF19, RAD51, RASD1, RDM1, RFTN2, RHOU, RIPOR2, RNF20, RPSA2, RRP36, RUMY3, S100A11, S100A14, SAMD15, SCRN3, SDR42E1, SLC1A6, SLC24A3, SLC39A14, SPATA18, STAC, SULT1A1, SUSD5, SYCP2L, TAS2R43, TBC1D3D, TCL1A, TDRD5, THNSL2, TIMP4, TMC4, TMEM132C, TMEM220, TMEM64, TNN, TRIM69, TRPV4, TTC13, UTP20, WDPCP, XDH, XKR4, XRRA1, ZFHX4, ZFP30, ZFP57, ZNF165, ZNF208, ZNF257, ZNF578, ZNF662, ZNF728
Column: DataSheet2.XLSX-13-LTBR
Caption: Click here for additional data file

Genes (173): ACSM3, ADAMTS1, ADGRE5, AEN, AGAP9, AHSP, ALG10B, ANK1, ANKRD17, APOBEC3B, ARFGEF3, ATP10B, BAX, BBS2, BBS9, BPNT2, BTG2, C3, C8orf48, CCND1, CDKN1A, CEP112, CNTNAP3B, CREBRF, DBT, DBX2, DDB2, DENND2D, DMAC2, DOCK10, DYNC2I2, ECHDC3, EIF2S3B, ELK4, EMILIN1, ENTR1, ERBB3, FAM107A, FAM86B1, FDXR, FLRT2, FOSL1, FOXJ1, FPGT-TNNI3K, FRY, FSAF1, GALE, GDF15, GOLGA6C, GPR108, GSTM5, GTF2IRD2, H2AC15, H2AC25, H2BC26, HECA, HLA-DRA, HSH2D, HTR7, IFIT1, IFITM3, IFT122, INPP5D, INSL3, IQCB1, JAK1, KLHL24, KLK5, KNOP1, LCMT2, LDAF1, LGI4, LIF, LIMA1, LIMCH1, LMOD1, LPIN1, LRRC4, MACROH2A2, MAMDC4, MATN2, MEIOB, MEST, MT-ATP6, MUC19, MXRA8, NANOGP8, NAPRT, NDUFAF8, NHLH2, NR1I2, OTOF, OTOGL, OVGP1, PACSIN3, PARP12, PCCB, PCDHA9, PCDHB16, PCDHB5, PCDHB9, PCK2, PEX6, PHLDA3, PHYHIP, PI15, PIK3IP1, PIK3R1, PITRM1, PLA2G3, PLCB1, PLEKHO1, PLK2, POLR2J3, POU6F2, PPM1K, PPP1R16B, PRKCQ, PSMB8, PTCHD4, RASD1, RBMS2, RCN3, RDM1, RFTN2, RPH3AL, RPS27L, RSRC1, RUMY3, SAMD15, SCARF1, SDC1, SLC24A3, SLC4A10, SLC5A6, SLC9A8, SMIM24, SPATA18, SPESP1, SPTLC2, STK39, TAF4B, TAS2R43, TEC, TGFBI, TLCD1, TNFRSF10B, TNFRSF10C, TNFRSF10D, TP53, TP53I11, TRIM17, TRIM22, TRIM61, TRIM69, TSPAN11, TSTD1, U2AF1, UVRAG, VLDLR, VWCE, WDR72, WDR97, XDH, XRRA1, ZDHHC11B, ZFHX4, ZFP30, ZMAT3, ZNF208, ZNF257, ZNF471, ZNG1A
Column: DataSheet2.XLSX-14-COX20P1
Caption: Click here for additional data file

Genes (77): ALG10B, ALKAL2, CACNA1B, CDKN1A, CDYL, CENPN, DDB2, DHTKD1, DLGAP1, DNAJA1, DSEL, EDA2R, ENPP5, FABP5, FGF19, FOSL1, FOXJ1, HELZ, HERC3, HLA-DQB1, HMGN3, HMX2, HNRNPDL, INPP5D, KDM5B, KLHL36, LHFPL6, MAF, MOXD1, MRPL1, MT1F, MT1G, NANOGP8, NCOA5, NDUFC2-KCTD14, NKX1-2, NPTX1, NUDT12, OPTN, PDGFRA, PDZD4, PHLDA3, PIN4, PITPNM3, PLK2, POU3F1, PPM1D, PRX, PTP4A1, RAB3IL1, RORA, RPS27L, RRAS, RRM2, SFPQ, SLC17A7, SMIM24, SOCS2, SOCS3, SPATA18, SYN3, SYT7, TFPI2, TIGAR, TMA7, TMEM97, TNFRSF10C, TNNI3, TP53, TRIM5, TRPC4, UHRF1, UPK1A, VWCE, ZIC2, ZIC5, ZNF300
Column: DataSheet2.XLSX-15-PHYHIP
Caption: Click here for additional data file

Genes (313): A2M, ACER3, ACTA2, ADAM12, ADAMTS12, ADAMTS16, ADAMTS5, ADARB2, AFF2, AGT, AHSA1, ALCAM, ALG10B, ALPK2, AMIGO2, APOBEC3C, ARHGAP18, ATF4, ATF5, ATP8A2, ATP9A, BANF1, BRS3, C2CD2, CA14, CACNG8, CALB1, CALCRL, CAV1, CAV2, CCDC163, CCDC85A, CCDC92, CCN2, CCNA1, CD109, CD70, CD82, CDH1, CDH6, CDKN1A, CFLAR, CHAC1, CHST9, CMTM5, COL12A1, COL14A1, COL23A1, COL25A1, COL8A1, COL9A1, CORIN, CTSO, CXCR5, CYP1B1, DACH2, DBP, DCDC2, DCHS2, DDIT3, DDX47, DIPK2A, DKK2, DOP1B, DRAM1, DRD2, DTX3L, DUSP5, EDNRB, EIF1, EMB, EMP1, ENPP2, EPHA2, EPPK1, ETS1, EXOSC5, F5, FAM135B, FAM86B1, FAS, FDFT1, FGF14, FGF19, FKBP4, FKRP, FLI1, FOSL1, FOXA1, FOXD4L5, FOXP2, FREM2, FRZB, FSIP2, FST, GAD1, GALNT10, GASK1B, GPC3, GRAMD2B, GSTM1, GSX1, H1-2, H2AC7, H2AJ, H2BC18, HABP4, HGSNAT, HHIP, HLA-A, HMGB2, HMX3, HOXB3, HOXB8, HS6ST3, IAPP, IGF1, IGFBP3, IGFBP7, IL13RA1, ILDR2, INPP5D, INSRR, INSYN2A, IQSEC3, IRAK1, IRS4, ITGA1, ITGB4, ITIH5, ITPRIPL2, KCNC2, KCNMA1, KDR, KHDRBS3, KIF26B, KITLG, KLHL13, LGI2, LHX4, LHX6, LHX8, LIMK1, LRP2, LRRC10B, LUZP2, MANF, MCF2, MCF2L, MGP, MICALL1, MIMS2, MMRN1, MPC1, MRPS22, MT1E, MT1X, MXRA5, MYO16, MYOF, MYOM1, NACC2, NALCN, NBL1, NEGR1, NEK2, NGDN, NIPAL2, NKAIN2, NKD1, NKX2-1, NKX6-1, NKX6-2, NOVA1, NPIPA5, NUDT9, NXPH1, OGFRL1, OLFML2A, OSER1, PAMR1, PAPPA, PARP14, PARP8, PCDH15, PCDH19, PCDH20, PCDHA1, PCDHA2, PCDHA3, PCDHA9, PCDHB7, PCDHB8, PCSK2, PDE4D, PHACTR2, PI15, PIEZO2, PIGZ, PIK3R1, PIM1, PIM3, PIP4P1, PKIB, PLA2G3, PLAGL1, PLEKHG2, PNO1, PNP, POLE4, POLR2C, PON2, PPIH, PPL, PPP1R15A, PPP1R1C, PRELID1, PRLHR, PTCHD4, PTGER3, RAB33A, RAB3D, RBMS1, RBMS3, RNF113A, RP9, RPH3A, RPL39L, RPS19BP1, RUMY1, RUMY2, RUMY3, SAMD5, SCN1A, SCN2A, SCN9A, SCNM1, SELENOK, SEMA3C, SERPINB9, SERTM1, SGPP2, SHH, SKIDA1, SLC16A12, SLC22A15, SLC24A1, SLC2A14, SLC3A2, SLCO5A1, SLIT2, SMOC2, SMTN, SNURF, SOHLH2, SP5, SPON1, SRGAP3, ST18, ST6GALNAC3, STEAP3, STIM1, STK17B, STX4, SULF1, SV2C, TACR1, TAF7, TEF, TENM2, TEX9, TFB2M, TFEB, TFF3, TFPI, TFPI2, THBS1, THSD7B, TIGAR, TLE2, TLN2, TMOD2, TP53, TP53INP1, TRIM22, TRPC5, TSHZ3, TSTD1, TTC6, TTC9C, UNC5D, UQCC4, VGLL3, VXN, WDR45B, WDR46, WNT8B, XKR4, YARS1, YRDC, ZFAND2A, ZFHX2, ZIC1, ZIC3, ZMAT3, ZNF229, ZNF263, ZNF300, ZNF558, ZNF626, ZNF717, ZNF778, ZNRD2
Column: DataSheet2.XLSX-16-RASGRF2
Caption: Click here for additional data file

Genes (199): ABAT, ACTL8, AEN, ALCAM, ALDH5A1, ALG10B, ALPK2, ALYREF, AMIGO2, ARHGAP24, ARHGAP42, ATF5, BRS3, BTG2, C1QL4, CAV1, CAV2, CBLN2, CCDC163, CD70, CDH8, CDKN1A, CFC1, CLEC18C, CNTNAP4, COL14A1, COL22A1, COL23A1, COL25A1, COL6A3, COL8A1, CORIN, CYP26A1, DCHS2, DGKI, DRAM1, DUSP5, EDA2R, EMB, ENPP2, ENTREP2, ETS1, FAM135B, FAM153A, FAM86B1, FAS, FEN1, FGF14, FOXA2, FRZB, FSIP2, FST, GBX1, GBX2, GIPC3, GP1BB, GPR137C, GRIA4, GSTM1, GUCA1A, H1-2, H2AC18, H2AC25, H2AC8, H2AJ, H2BC11, H2BC18, H2BC21, H3C10, H4C5, HHIP, HLA-DMA, HMX1, HMX2, HMX3, HOXB3, HOXB4, HOXB6, HOXB8, HS6ST3, HTN1, HTR7, IAPP, IBSP, INPP5D, INSRR, INSYN2A, IRAK1, IRX5, ITM2A, KCNC2, KCNH5, KHDRBS3, KITLG, KLF2, KRT75, LGI3, LHX6, LHX8, LRP2, LRRK2, LSAMP, MAB21L2, MDM2, MGLL, MT1E, MT1F, MT1G, MT1M, MT2A, NEFL, NEGR1, NKX2-1, NKX2-8, NKX6-1, NPIPA5, NPTX1, NPY2R, NRP1, NTN1, NTNG1, NTRK1, NXPH1, NXPH2, OGN, OR2L13, ORC6, P2RX3, PAPPA, PARP14, PARP8, PCDHA2, PCDHA3, PCDHA6, PCDHA9, PCDHB5, PCDHB8, PEG3, PHLDA3, PKIB, POSTN, PTCHD4, PTGER3, RAB27B, RAPGEF4, RASGRF2, RETREG1, RGS1, ROBO1, RRM2B, RUBCNL, SCN1A, SCN2A, SCN3A, SCN7A, SEMA3C, SESN1, SHH, SLC17A7, SLC2A14, SLC30A3, SLC5A7, SLC7A2, SLN, SNAI1, SOHLH2, SP140L, SP5, SPON1, SPTSSB, STEAP3, STK17B, TACR1, TBX15, TFAP2B, TIGAR, TMC5, TMPRSS13, TP53, TP53INP1, TPH2, TRH, TRIM22, TRIM64B, TRIM9, TSTD1, TTC6, TUBB8, UTY, VGLL3, WFDC1, XKR4, ZIC3, ZMAT3, ZNF229, ZNF300, ZNF558, ZNF560, ZNF578
Column: DataSheet2.XLSX-17-AC006946
Caption: Click here for additional data file

Genes (356): ABCA8, ACLY, ACTC1, ACTL8, ADA2, ADAMTSL1, ADCYAP1, AEN, ALCAM, ALDOC, ALG10B, AMIGO2, ANGPT1, ANGPTL2, ANO3, APOBEC3C, APOD, ARHGAP24, ARHGAP31, ARHGAP42, ART3, ASPN, BAX, BBOX1, BRD8, BTG2, C17orf107, C22orf42, C6orf52, CA10, CA13, CALHM5, CALN1, CAV1, CAV2, CBLN2, CCDC163, CCDC198, CD248, CD70, CDH10, CDH13, CDH8, CDK2AP1, CDKN1A, CEP85, CHRM3, CLEC18C, CLEC3B, CLK3, CNTN6, CNTNAP3B, COBLL1, COL14A1, COL23A1, COL6A3, CRACDL, CRISPLD1, CYP1B1, CYTL1, DCAF1, DDC, DHCR24, DIO3, DRAM1, DSC3, DTX3L, DUSP6, EBF2, EBF3, EDA2R, EDIL3, EFCC1, EFNA5, EGR1, ELK3, ELMOD1, EMB, EN1, EVA1C, FAIM, FAM86B1, FAS, FDFT1, FDXR, FGF1, FGF14, FIBIN, FKBP4, FOSL1, FOXA2, FOXB1, FOXC1, FOXF2, FRMD4B, FRZB, FSIP2, FST, GADD45A, GALNTL6, GBX2, GDF10, GDF15, GDNF, GFRA1, GP1BB, GREB1, GREB1L, GRHL3, GRIK1, H1-0, H1-2, H1-3, H2AC18, H2AC6, H2AC7, H2AC8, H2AJ, H2BC18, H2BC21, H3C10, H3C4, HABP2, HAS2, HHIP, HINFP, HLA-DMA, HMCN1, HMX3, HNMT, HNRNPL, HOXA10, HOXA2, HOXA3, HOXA5, HOXA7, HOXA9, HOXB2, HOXB3, HOXB4, HOXB5, HOXB6, HOXB7, HOXB9, HOXC12, HOXC4, HOXC6, HOXC8, HOXC9, HOXD10, HRC, HS3ST5, IAPP, ICOSLG, IFIT1, IFIT2, IGSF10, INPP5D, IRAK1, IRX3, IRX5, ITGA1, ITPR2, ITPRIPL2, KCNIP1, KCNJ16, KCNJ2, KCTD1, KCTD4, KDR, KHDRBS3, KIF26B, KITLG, KLF2, KLHL1, KLHL41, LGALS1, LGR5, LHX1, LHX5, LHX9, LIF, LMX1B, LPAR6, LRP2, LUZP2, MAB21L2, MGP, MIMS2, MOS, MSX2, MT1E, MT1G, MT1X, MT2A, MYL1, MYL11, MYOG, MYOM1, NACC2, NCAPD3, NDUFAF8, NECTIN4, NEFL, NEK2, NFATC2, NIPAL2, NKX6-1, NKX6-2, NOL6, NOVA1, NPIPA5, NPY2R, NR4A2, NTNG1, NTRK1, OGN, ONECUT3, OSBPL3, PAPPA, PARP14, PARP8, PARP9, PAX2, PAX3, PAX7, PAX8, PCDH18, PCDHA1, PCDHA2, PCDHA9, PCDHB16, PCDHB8, PCSK2, PDE1C, PDE3A, PEG3, PER1, PGF, PGPEP1, PHLDA3, PI15, PI16, PIEZO2, PIP4P1, PLA2G3, PLA2G4A, PLCXD3, PLD5, PLGLB1, PLP1, PODN, POSTN, POU4F2, PPP1R14C, PRDM1, PSCA, PTCHD4, PTGER3, PTGER4, PXDNL, RAB31, RAB33A, RAB6C, RACGAP1, RCN3, RERG, RETREG1, RGCC, RGS1, RIPOR3, RNF113A, RRM2B, RSPH4A, RUMY1, RUMY2, RUMY3, SAMD9, SCN4B, SCN9A, SEMA7A, SESN1, SETD9, SF3A1, SGPP2, SH3D19, SHH, SIM2, SIX1, SIX2, SLC17A6, SLC17A7, SLC22A15, SLC24A1, SLC25A34, SLC2A14, SLC5A7, SLC6A5, SLC7A11, SLC7A2, SLN, SOX14, SPARCL1, SPATA6, SPINK5, SPMIP4, SPON1, SQLE, STK17B, SYNPO2, SYTL2, TACR1, TAF5, TBX15, TFAP2A, TFAP2B, TFF3, TFPI, TLL2, TLR4, TMEFF2, TMEM150A, TMOD1, TNFRSF10D, TNMD, TOPBP1, TP53, TPSB2, TRIM22, TRIM5, TSTD1, TTC34, TTC6, TUBB8, TULP3, TUT1, TWIST1, ULBP2, UNC5C, UNCX, UTY, VGLL3, VSX2, VWC2, XKR4, ZCCHC24, ZIC1, ZIC3, ZNF229, ZNF256, ZNF280D, ZNF300, ZNF467, ZNF558, ZNF560, ZPLD1
Column: DataSheet2.XLSX-18-APOL6
Caption: Click here for additional data file

Genes (27): ABLIM3, ACSBG1, ALG10B, ARHGAP36, ATP10B, CDKN1A, CFC1, CPNE5, CRH, FGF14, GPR39, INPP5D, KCNE4, KCNJ16, LHX6, MOXD1, MT3, NKX2-1, RAMP1, RXRG, SCN4B, STK32B, TFPI, TIMP4, TMEM179, TNFRSF6B, TVP23A
Column: DataSheet2.XLSX-19-SFTA3
Caption: Click here for additional data file

Paper: PMC8554124 (part 4 of 20)
